Gene lists read by software from the paper's tables and supplementary files (Rummagene). Names were converted to human gene symbols, whatever the organism studied; row order is not kept.

Genes (7): ATP5PF, F10, F11, F12, F5, F8, F9
Column: 12888_2024_Article_5953.nxml-Table_1-IDa

Paper: PMC11293152
